Paper: PMC8270430
Source: Rummagene, which extracts columns of genes from supplementary tables. Genes are given as human symbols even where the study used another organism, and not in the table's order.

Column: ppat.1009687.s008.xlsx-supplementary_table_1_permissiv-gene
Caption: **S2 Table**  List of genes in the permissivity signature.The table lists the statistical parameters of the differential expression analysis between the mock-infected Calu-3 and H1299 cell lines.(XLSX)  Click here for additional data file
Genes (470): AATF, ABLIM1, ACOT7, ADAM9, ADAP1, AGRN, AHNAK2, ALCAM, ALDH1A3, ALYREF, AMIGO2, ANP32E, ANXA1, ANXA4, ANXA5, AREG, ARF1, ARHGAP11A, ARPC1B, ASAP1, ATP1A1, ATP1B1, ATP1B3, ATP5MC2, ATP5MF, ATP5PF, AURKA, AURKB, AZIN1, BAZ1B, BCAT1, BCL2L1, BCLAF1, BTG1, BUB1, BUD31, BZW2, C12orf75, C19orf53, C9orf78, CALD1, CAMK2N1, CASC3, CAST, CAV1, CAVIN1, CBX3, CBX5, CCDC50, CCDC59, CCND1, CCT4, CCT6A, CCT8, CDC42EP3, CDC6, CDCA4, CDH1, CDK6, CDKN2A, CENPB, CENPF, CEP55, CFTR, CHD4, CHMP4B, CKB, CKS2, CLDN1, CLDN3, CLDN4, CLDN7, CLIC1, CLTA, CMTM7, COL18A1, COPS3, COPS5, COPS6, COX6C, CPM, CPNE3, CRIP1, CSDE1, CTDSPL, CTNNA1, CTNNAL1, CTSC, CTTN, CXCL5, CXXC5, CYSTM1, DAG1, DBF4, DDR1, DDX23, DDX47, DEK, DNAJB11, DNAJB6, DNM1L, DNMT1, DRAP1, DSTN, DTYMK, EEF2, EFNA5, EHF, EIF1, EIF3A, EIF3E, EIF3I, EIF4A2, EIF4B, EIF4H, ELAC2, ELK3, ELOA, ELOC, ELP5, EMC6, EMG1, ENY2, ERBIN, ERCC1, ETF1, F11R, F3, FABP5, FBXO17, FDCSP, FLNA, FLNC, FNDC3B, FOXM1, FRYL, FTSJ3, FUS, FXYD3, FXYD5, GABRP, GAGE1, GGNBP2, GOLGA4, GRB7, GRN, GRPEL1, GSDMB, GTF3C6, GUF1, GUK1, H1-0, HDAC2, HEXIM1, HIP1R, HIPK2, HLA-A, HMGA2, HMMR, HNRNPA1, HNRNPC, HNRNPD, HNRNPL, HNRNPU, HNRNPUL1, HSPA1B, HSPA8, HSPA9, HSPB1, HSPD1, IARS1, IDH3B, IDS, IGF2BP1, IL18, ILF3, ILRUN, INA, ITGA3, ITGB8, ITPA, ITPR2, ITPR3, JAG1, JPT1, JUP, KCNMA1, KCNN4, KHDRBS1, KIF1A, KIF21A, KIF4A, KIFC2, KLC1, KLF5, KPNA2, KRT10, KRT17, KRT23, LAMA3, LAMB1, LAMB3, LAMC2, LAMTOR4, LARP4, LARS1, LCN2, LETM1, LGALS1, LGALS3, LGALS3BP, LIMA1, LIN28B, LIPH, LITAF, LLGL2, LPP, LRATD2, LSG1, LSM14A, LSR, LTBP4, LTBR, LTV1, MACC1, MAEA, MAGEA4, MAGT1, MAK16, MAL2, MALL, MAP2K3, MAP3K13, MAPKAP1, MARCKSL1, MBP, MCM4, MCM8, MDM2, MED1, MED24, MESD, MGAT4B, MICOS10, MISP, MKI67, MKKS, MLLT6, MMP7, MRPL18, MRPL34, MRPL51, MRPS12, MRPS23, MRPS35, MRTO4, MSANTD3, MSL1, MSRB3, MTDH, MTHFD1L, MTHFD2, MUC5AC, MXRA7, MYADM, MYG1, MYH14, MYO1E, MYO6, NAA38, NAP1L1, NCAPD2, NCAPG, NCOR1, NDC80, NDUFA12, NECTIN3, NEFH, NEU1, NNMT, NOL7, NOLC1, NOP14, NSA2, NSD2, NSFL1C, NT5E, NUCLEOLIN, NUDT1, OCIAD1, ODF2, ONECUT2, ORMDL3, PABPC4, PACSIN2, PAF1, PAFAH1B1, PAPOLA, PARK7, PBX3, PCBP2, PCNT, PDAP1, PDCD2, PDCD5, PDE1C, PDS5A, PDXK, PERP, PFDN5, PFKP, PHB2, PHF19, PHLDA2, PHPT1, PKP3, PLAAT3, PLAU, PLCB4, PLEC, PLIN3, PMPCA, POM121, POP1, POP7, PPFIBP1, PPHLN1, PPM1G, PRKDC, PRNP, PRPF8, PSMB1, PSMB4, PSMC1, PSMC5, PSMD7, PSMD8, PTGES3, PTOV1, PTPN11, PTTG1, PVR, PXDN, RAB11FIP1, RAB25, RAB2A, RAB31, RAB3B, RAB5C, RABEP1, RAD21, RALA, RB1CC1, RBM47, RBPMS, RCC1L, RECQL, REEP5, RFC1, RFC2, RFLNB, RPF2, RPL23, RPL26, RPL26L1, RPL28, RPL38, RPL5, RPL9, RPS12, RPS27A, RPS7, RRS1, S100A14, S100A2, SACK1H, SCAF11, SCD, SDC4, SEC61A1, SERBP1, SERPINB6, SERPINE1, SFN, SIVA1, SLAIN2, SLC12A2, SLC25A3, SLC25A37, SLC35B2, SLC38A1, SLC38A2, SLC3A2, SLC43A3, SLCO3A1, SLPI, SMARCA4, SMARCE1, SMC2, SMG9, SNRNP70, SNRPB, SOD1, SON, SPAG9, SPDL1, SPINT2, SPP1, SPTBN1, SSBP1, SSR3, ST14, STARD3, SUPT5H, SYNCRIP, TACSTD2, TAF10, TBC1D1, TCN1, TCP1, TDRD12, TERF2IP, TGS1, TIMM50, TIMP2, TM2D2, TM4SF1, TMEM14B, TNFRSF12A, TNFRSF21, TNIP1, TNIP2, TOMM40, TOMM5, TRIM44, TRMT6, TRNP1, TSPAN13, TSR1, TUBB3, TUBB6, TYMS, UAP1, UBA2, UBE2H, UBE2J1, UBE2K, UBE2V2, UCHL1, UQCRB, URI1, USP14, VAMP8, VCP, VGF, WBP11, WDR1, WDR43, WIPF2, WNK1, WNT5B, WWC1, WWTR1, XRCC5, YWHAE, YWHAZ, ZBED11, ZCRB1, ZNF655, ZNHIT1

Column: ppat.1009687.s007.xlsx-S1_Table-TMSB4X
Caption: **S1 Table**  List of DEG between infected and mock-infected cells in Calu-3 and H1299 cell lines.The 344 genes are likely to represent response genes upon infection, which we filter out of our permissivity signature.(XLSX)  Click here for additional data file
Genes (338): ABHD2, ACTB, ACTG1, ACTN4, AKAP12, AKR1C3, ANLN, ANP32B, ANXA11, ANXA2, AP1S3, AP2M1, APOL1, APOL2, ARPC1A, ASNS, ATP5F1B, ATP5ME, ATP5MG, ATP5MJ, ATP5PB, ATP6V0C, ATRX, AURKAIP1, B2M, BCAP31, BIRC3, BIRC5, BOD1L1, BUD23, C19orf33, C1QBP, C6orf62, CACNG8, CANX, CAPNS1, CBX6, CCDC88A, CCN1, CCT2, CD151, CD24, CD44, CD59, CD63, CD81, CDC20, CDK5RAP3, CENPE, CFB, CHCHD2, CISD3, COX4I1, COX6B1, COX7A2, COX7C, CSN3, CST6, CSTB, CTSD, CTSH, CXCL1, CXCL8, CYBA, DBI, DCDC2, DDX52, DHCR24, DMKN, DNAJC2, DSG2, DSP, EBNA1BP2, EEF1A1, EEF1A2, EEF1B2, EIF3G, EIF3H, EIF3K, EIF4EBP1, EIF5A, ELF3, ELOB, ENO1, EPCAM, EPS8L2, ERAP2, ERBB2, EREG, ERRFI1, ESF1, EZR, FBL, FGF5, FKBP2, FOXD1, FTH1, FTL, G0S2, GADD45A, GADD45GIP1, GAPDH, GFUS, GLO1, GNAS, GPAA1, GPX1, GSDMD, GSTP1, H2AZ1, H4C3, HLA-B, HLA-C, HLA-E, HMGN2, HNRNPM, HNRNPR, HSP90AA1, HSPA1A, HSPG2, ID3, IER3, IFI27, IFI6, IGFBP3, INF2, INHBA, ISG15, ITGB1, KDELR2, KPNB1, KRT18, KRT19, KRT7, KRT8, LAD1, LAMA5, LAMB2, LAPTM4B, LASP1, LDHB, LGALS4, LMAN2, LYAR, MACROH2A1, MBOAT7, MCM7, MDH2, MGST1, MICALL2, MIEN1, MIF, MRFAP1, MRPL23, MT-ATP6, MT-ATP8, MT-CO1, MT-CO2, MT-CO3, MT-ND1, MT-ND2, MT-ND4, MT-ND6, MT2A, MX1, MYBL1, MYL12A, MYO1C, NACA, NAPRT, NBEAL2, NDUFA11, NDUFB2, NDUFB9, NDUFV1, NGRN, NOP56, NPM1, NUCKS1, NUDC, OCIAD2, ORAI2, P4HB, PA2G4, PABPC1, PCNA, PEG10, PFN1, PGAM1, PGAP3, PHLDA1, PKM, PLAAT4, PLAUR, PLSCR1, PMEPA1, PPDPF, PPIB, PPP1CA, PPP1R14B, PRAME, PRDX5, PRP4K, PRR11, PRR13, PSAP, PSMA5, PSMA7, PSMB3, PSMB6, PSMB7, PSMC2, PSMC4, PSMD14, PSMD3, PTMA, PTMS, PXN, QSOX1, RACK1, RALBP1, RANBP1, RAP1B, RASSF7, RPL11, RPL12, RPL13, RPL14, RPL18A, RPL19, RPL22, RPL3, RPL30, RPL31, RPL34, RPL35, RPL37A, RPL39, RPL41, RPL6, RPL7, RPL7A, RPLP0, RPN1, RPN2, RPS11, RPS15, RPS16, RPS19, RPS20, RPS24, RPS25, RPS28, RPS3A, RPS4X, RPS5, RPSA, RSF1, RTN3, S100A10, S100A11, S100A16, S100A6, SBDS, SDC1, SEC62, SELENOH, SELENOT, SELENOW, SERP1, SERPINA3, SET, SF3B5, SLC25A39, SLC39A7, SLIRP, SMCHD1, SMIM22, SNRPD2, SNRPF, SNRPG, SOX4, SOX9, SP110, SPATS2L, SPOCK2, SQSTM1, SRPRB, SRRM2, SSR4, ST3GAL1, STMN1, STRAP, SUGP2, SYNE2, SYNGR2, TACC3, TAGLN2, TALDO1, TAPBP, TBCB, TCEA1, TCEAL4, TESC, TFRC, TIMM13, TINAGL1, TKT, TM4SF4, TMED3, TMEM70, TOP2A, TPD52L2, TPI1, TPM1, TPM4, TPX2, TRIP12, TSPAN3, TSPO, TUBA1B, TUBA1C, TUBA4A, TUBB4B, TWF1, TXNIP, TXNRD1, UBA52, UBB, UBE2C, UQCC3, UQCRFS1, UQCRH, UQCRQ, UTRN, VAT1, VIM, YBX1
